Gene lists read by software from the paper's tables and supplementary files (Rummagene). Names were converted to human gene symbols, whatever the organism studied; row order is not kept.

Genes (19): KEAP1, MCL1, CDKN2B, RICTOR, KDM5C, CCNE1, CDKN2A, STK11, PDCD1LG2, NKX2-1, FGFR1, ZNF703, JAK2, TP53, CD274, MYC, NFKBIA, KRAS, KDM5A
Column: 1572.pdf-10-Unnamed_0

Genes (23): NF1, PTEN, MYC, TP53, CDKN2A, RICTOR, NFKBIA, CDK12, SMARCA4, RB1, FGF10, PIK3CA, FGF14, RBM10, NKX2-1, AKT2, ARFRP1, BCL2L2, CCNE1, MDM2, GNAS, IRS2, EGFR
Column: 1572.pdf-11-0

Genes (17): GABRA6, FGFR1, GATA6, ZNF703, MCL1, ERBB2, PIK3CA, PTEN, ERBB4, MDM2, PRKAR1A, EP300, CDKN1B, TET2, PRKCI, RET, ARID1A
Column: 1572.pdf-12-F

Genes (294): CIC, ERBB4, HGF, CDK4, TENT5C, ARID1A, IGF1R, NRAS, MYC, BCL6, QKI, PTCH1, TNFAIP3, MED12, ZNF703, MSH6, RAD54L, MEF2B, GNA11, PRKAR1A, PARP1, MET, CD79B, NBN, BARD1, EZH2, CD274, TSC2, PTEN, NF1, APC, PIK3CA, CDK12, KDM6A, AKT3, TP53, GABRA6, CUL4A, GID4, IRS2, GATA3, EWSR1, BCL2L1, KLHL6, HSD3B1, RET, TNFRSF14, CDKN1A, MERTK, PTPN11, ATM, ARFRP1, MDM2, TGFBR2, FANCC, REL, CREBBP, KIT, MAP2K4, ERG, BCOR, MYD88, NF2, CCNE1, MYB, BRAF, MAP2K2, HNF1A, PPARG, MDM4, FLT3, SDHD, LYN, BRIP1, CCND1, TEK, PIK3CB, PRDM1, SOCS1, CCND2, AXL, CYP17A1, ETV4, ESR1, FAS, NOTCH2, GNAS, PRKCI, BAP1, ASXL1, EPHB1, PPP2R1A, IRF4, CUL3, JAK3, FUBP1, BCR, MYCL, BRD4, NOTCH3, KDM5C, CTCF, ERBB2, BTK, RSPO2, FANCG, PIK3C2B, PRKN, FANCA, STAG2, CDC73, PAX5, SMAD4, KEL, CCND3, FH, ALOX12B, AURKA, CDKN2B, KMT2A, MITF, WT1, IRF2, JAK2, JUN, MAP2K1, ETV6, GRM3, CDKN2C, VHL, ROS1, FGF12, FGF3, SPEN, PDK1, AMER1, PDCD1LG2, PMS2, MUTYH, CDK8, NFE2L2, BCORL1, DOT1L, FOXL2, CRKL, SNCAIP, TIPARP, PDGFRA, CSF1R, SUFU, ETV5, MAP3K1, SPOP, GNAQ, FGFR4, MCL1, FGFR3, MTOR, ERBB3, PDGFRB, MEN1, FANCL, AKT2, SDHA, DDR2, CDKN2A, STAT3, PIK3R1, AXIN1, RARA, DAXX, CDH1, ATR, FGF6, CHEK2, MYCN, EPHB4, CDKN1B, NTRK3, CHEK1, FGF14, ALK, BCL2, RPTOR, RAD51D, EP300, SMO, DIS3, TSC1, EMSY, XPO1, SMARCB1, ERCC4, KDR, LTK, BTG1, KMT2D, SDHC, GATA6, ATRX, CTNNB1, INPP4B, FLCN, TMPRSS2, RAD52, POLD1, SYK, FGFR1, HRAS, EPHA3, PBRM1, PARP3, NFKBIA, U2AF1, TERT, RB1, IKBKE, SF3B1, KEAP1, SDHB, JAK1, AKT1, STK11, IKZF1, RAD51B, NOTCH1, RAD51, GSK3B, RICTOR, AURKB, FGFR2, EGFR, VEGFA, ERRFI1, RNF43, PARP2, NTRK1, MPL, RAF1, FGF10, XRCC2, DNMT3A, FGF19, RAC1, BRCA1, MRE11, NKX2-1, SMAD2, SOX9, RAD51C, ARAF, ACVR1B, RBM10, GATA4, IDH1, NPM1, CASP8, CARD11, NTRK2, MSH2, CEBPA, SRC, MST1R, FLT1, CTNNA1, CBL, FGF23, FGF4, H3-3A, ZNF217, POLE, KRAS, KDM5A, AR, PALB2, DDR1, SMARCA4, BCL2L2, IDH2, MAP3K13, PIK3C2G, SETD2, CBFB, CDK6, MKNK1, CD79A, GNA13, MLH1, BRCA2, SOX2, TBX3, TET2, TYRO3, FBXW7
Column: cd-22-0620_supplementary_tables_s1-s24_suppst1.xlsx-Table_S2-Supplementary_Table_S2_Genes_analyzed_as_part_of_this_study
Caption: Supplementary Table S1: First-, second-, and third-line systemic therapy in the SCLC clinical cohort. Supplementary Table S2: Genes analyzed as part of this study. Supplementary Table S3: Prevalence of alterations in the genes analyzed. Supplementary Table S4: Prevalence of gene alterations in 81 cases with liquid biopsies. Supplementary Table S5: Chromosomal losses and gains in SCLC. Supplementary Table S6: TET2 loss of function alterations detected in SCLCs. Supplementary Table S7: Manual review of specific mutation subgroups in SCLCs. Supplementary Table S8: Patterns of gene alterations in SMARCA4 altered and wild-type tumors. Supplementary Table S9: Prevalence of gene alterations in rearrangement-positive SCLCs. Supplementary Table S10: Univariate analysis of association between gene alterations and overall surival in the clinical cohort of stage III/IV SCLC tumors. Supplementary Table S11: Patterns of tumor mutational burden based on site of biopsy. Supplementary Table 12: Summary of tumor purity and tumor mutational burden by biopsy site. Supplementary Table S13: Aneuploidy patterns based on site of biopsy. Supplementary Table S14: Comparison of gene alterations in each biopsy site against lung biopsies. Supplementary Table S15: Comparison of gene alterations in liver and brain metastases. Supplementary Table S16: Summary of PTEN alterations in brain and other biopsy sites. Supplementary Table S17: Patterns of co-occurrence and mutual exclusivity between gene alterations in the overall SCLC cohort. Supplementary Table S18: Patterns of gene alterations in TP53 and/or RB1 mutant and wild-type cohorts. Supplementary Table S19: Patterns of gene alterations in young and older patients with SCLC. Supplementary Table S20: Patterns of gene alterations in HPV positive and HPV negative tumors. Supplementary Table S21: Manual review of specific HPV+ SCLCs. Supplementary Table S22: Patterns of gene alterations in STK11 mutant and wild-type cohorts. Supplementary Table S23: Patterns of gene alterations in EGFR mutant and wild-type cohorts. Supplementary Table S24: EGFR kinase domain alterations identified in the overall SCLC cohort  Click here for additional data file

Genes (27): NUTM1, MAPK1, PTPRO, CXCR4, ID3, MAF, CSF3R, NSD2, CD74, SDC4, PDCD1, NT5C2, PIM1, CALR, CD70, PPP2R2A, NSD3, SGK1, EZR, HDAC1, RAD21, MTAP, CD22, EED, MSH3, SLC34A2, P2RY8
Column: cd-22-0620_supplementary_tables_s1-s24_suppst1.xlsx-Table_S2-Unnamed_1

Genes (323): BCL2L2, MERTK, CRKL, RAD51, CARD11, TMPRSS2, CCND3, BCL2, MAP2K1, H3-3A, AXL, KDM5A, PARP3, TYRO3, BTG1, FANCA, ERG, EPHB1, ZNF217, ROS1, ARFRP1, NF2, ASXL1, SLC34A2, PRDM1, FGF12, NPM1, EWSR1, PTCH1, IRS2, GID4, FGF6, U2AF1, MTAP, CDK6, KLHL6, PPARG, PDK1, CXCR4, NOTCH2, DIS3, SUFU, SDHD, FOXL2, HDAC1, BTG2, CEBPA, CD74, ARID1A, SETD2, DOT1L, CUL4A, ACVR1B, ERBB4, JAK2, ATM, LYN, STK11, MITF, ID3, HRAS, ERCC4, RARA, AKT3, BRAF, SMARCA4, TGFBR2, FH, CDKN2B, PPP2R2A, KDM5C, TP53, MAP3K13, ERBB3, GNA11, REL, PIM1, MYD88, CBL, KIT, GATA4, KEAP1, CTNNB1, FGFR1, KMT2A, MYCL, ALOX12B, CYP17A1, BRIP1, CHEK1, RSPO2, BARD1, BAP1, GNAQ, NTRK1, CDK8, MED12, FLCN, NT5C2, TIPARP, AKT2, MPL, PMS2, FGF3, MAPK1, SGK1, STAT3, MDM2, CHEK2, RAF1, CD79B, AURKA, CALR, CSF3R, XRCC2, CBFB, RICTOR, P2RY8, TBX3, RAD51B, XPO1, PARP2, RPTOR, KEL, MYCN, PDGFRA, WT1, KDM6A, MCL1, NUTM1, BCR, CDKN2A, BCORL1, GRM3, RAD51D, CDC73, AR, FLT1, BRD4, CDKN1A, RAD52, RAD21, CREBBP, PIK3C2B, CDKN1B, BTK, RAD54L, CDH1, NFKBIA, EPHA3, MRE11, MSH6, SDHB, RAC1, MSH2, SOX2, DNMT3A, SPEN, SRC, MET, AMER1, INPP4B, FANCL, DDR2, CCND1, FGFR3, CD79A, TSC2, MKNK1, MSH3, GABRA6, SDHC, PIK3R1, PBRM1, STAG2, JAK1, FGF14, QKI, CIC, EGFR, SDC4, FUBP1, ESR1, GATA3, SYK, FGF10, FBXW7, GNA13, MDM4, RBM10, NOTCH1, AXIN1, TSC1, CD22, DDR1, PPP2R1A, PIK3CB, PRKCI, KDR, NF1, MYC, PDGFRB, FGFR4, FANCC, AKT1, CDKN2C, IRF2, ERBB2, RAD51C, IKBKE, BCOR, SMO, HNF1A, ETV4, CDK12, CTCF, PDCD1, VEGFA, IGF1R, FANCG, EZR, GNAS, BRCA1, MUTYH, TNFRSF14, ETV6, BRCA2, ZNF703, PALB2, ATRX, GSK3B, NFE2L2, PIK3CA, CASP8, ERRFI1, ATR, ABL1, LTK, NKX2-1, EP300, MAP2K2, MAF, SMAD4, GATA6, FGFR2, EMSY, RET, ARAF, PIK3C2G, FGF4, DAXX, NTRK2, EPHB4, SOX9, IDH1, SOCS1, SNCAIP, HSD3B1, NRAS, MEF2B, SDHA, NSD2, PRKAR1A, MEN1, CDK4, CCND2, ETV5, APC, TNFAIP3, SMAD2, JAK3, CTNNA1, IDH2, PDCD1LG2, VHL, PAX5, POLE, EZH2, KRAS, TET2, PTEN, PTPRO, JUN, FAS, CD274, NOTCH3, NBN, EED, IRF4, SF3B1, MTOR, RB1, BCL6, TEK, TENT5C, FGF19, PRKN, KMT2D, BCL2L1, SMARCB1, PARP1, IKZF1, TERT, MST1R, ALK, HGF, MYB, NSD3, MAP3K1, MAP2K4, POLD1, FGF23, CSF1R, SPOP, FLT3, CUL3, RNF43, AURKB, CD70, CCNE1, MLH1, NTRK3, PTPN11
Column: cd-22-0620_supplementary_tables_s1-s24_suppst1.xlsx-Table_S3-Supplementary_Table_S3_Prevalence_of_alterations_in_the_genes_analyzed

Genes (102): MUTYH, FANCG, ERBB4, PBRM1, RB1, MST1R, CCNE1, BCOR, SETD2, NOTCH2, PTPRO, RAD54L, EWSR1, PRDM1, RICTOR, JAK2, ARID1A, PRKAR1A, FGF12, MYC, ABL1, CDKN1B, PRKCI, FBXW7, MYD88, MDM4, WT1, AURKA, NFE2L2, MDM2, PDCD1LG2, AMER1, MPL, NF1, AKT1, CUL4A, SDHA, ZNF217, SMAD4, PIK3CA, PIK3C2G, MYCL, NTRK1, TSC2, ATRX, CCND3, STK11, CDK4, KEAP1, BRAF, TERT, RAD21, NFKBIA, DNMT3A, BRD4, TET2, KIT, KRAS, SGK1, SMARCA4, EP300, FGFR3, APC, RARA, MSH6, MYCN, AXIN1, MSH3, CTNNA1, BRCA2, PMS2, CBFB, DAXX, PRKN, TP53, ALK, NOTCH1, ASXL1, PTPN11, CHEK2, PAX5, NOTCH3, RBM10, MAP3K13, PTEN, GNAS, ATM, CD274, SF3B1, CDK12, NRAS, BRCA1, FGFR4, IRS2, EGFR, KMT2D, CREBBP, HNF1A, FGF10, ARFRP1, BCL2L1, ATR
Column: cd-22-0620_supplementary_tables_s1-s24_suppst1.xlsx-Table_S4-Supplementary_Table_S4_Prevalence_of_gene_alterations_in_81_cases_with_liquid_biopsies

Genes (64): KDM5A, CREBBP, ATR, ZNF703, FBXW7, MYC, NOTCH3, KDR, MYCL, CCND1, ARID1A, NOTCH2, BCL2L1, FGF10, DNMT3A, KDM6A, NKX2-1, MCL1, BCORL1, SOX2, KRAS, STAG2, NOTCH1, RICTOR, FGF19, FGF3, PTEN, TP53, KDM5C, TET2, CCNE1, KIT, CD274, AKT1, NFE2L2, CHEK2, EGFR, APC, FGF12, SMARCA4, CDKN2B, NFKBIA, STK11, PBRM1, FGFR1, MUTYH, PIK3CA, ATM, RBM10, CDKN2A, GNAS, TSC2, PDGFRA, KMT2D, KEAP1, IRS2, EP300, ATRX, BRCA2, RB1, AKT2, FGF4, NF1, MYCN
Column: cd-22-0620_supplementary_tables_s1-s24_suppst1.xlsx-Table_S8-Supplementary_Table_S8_Patterns_of_gene_alterations_in_SMARCA4_altered_and_wild-type_tumors; cd-22-0620_supplementary_tables_s1-s24_suppst1.xlsx-Table_S9-Supplementary_Table_S9_Prevalence_of_gene_alterations_in_rearrangement-positive_SCLCs; cd-22-0620_supplementary_tables_s1-s24_suppst1.xlsx-Table_S20-Supplementary_Table_S20_Patterns_of_gene_alterations_in_HPV_positive_and_HPV_negative_tumors; cd-22-0620_supplementary_tables_s1-s24_suppst1.xlsx-Table_S22-Supplementary_Table_S22_Patterns_of_gene_alterations_in_STK11_mutant_and_wild-type_cohorts; cd-22-0620_supplementary_tables_s1-s24_suppst1.xlsx-Table_S23-Supplementary_Table_S23_Patterns_of_gene_alterations_in_EGFR_mutant_and_wild-type_cohorts

Genes (93): NFKBIA, KDM5A, CUL4A, AXL, EP300, PBRM1, PDGFRA, MDM2, KDM6A, NF1, KDR, FGF19, CDKN2B, MYCL, FGF10, CREBBP, BCL2L1, PRKN, RBM10, FGF6, AKT2, BRAF, CDKN2A, CHEK2, FANCA, STK11, KDM5C, JAK2, NFE2L2, PRKCI, FBXW7, ARID1A, FGF12, CCNE1, CUL3, PALB2, KEAP1, PAX5, TET2, NOTCH3, SETD2, PDCD1LG2, SOX2, MYCN, DNMT3A, SMARCA4, ZNF703, TSC2, GATA6, KIT, RICTOR, EGFR, CCND2, FGF3, NKX2-1, NOTCH2, ATM, BRCA1, FGF4, FGFR1, BCORL1, MYC, RET, PIK3CA, PTEN, KRAS, CCND1, ASXL1, MUTYH, BCOR, CD274, BRCA2, RB1, AMER1, TERT, EPHA3, NOTCH1, GNAS, ATRX, CDKN1B, AKT1, CRKL, APC, STAG2, FGF23, ATR, KMT2D, ARFRP1, TP53, MCL1, IRS2, EMSY, FGF14
Column: cd-22-0620_supplementary_tables_s1-s24_suppst1.xlsx-Table_S14-Unnamed_1

Genes (8): PTEN, TP53, CREBBP, KMT2D, NOTCH1, FGF10, RICTOR, RB1
Column: cd-22-0620_supplementary_tables_s1-s24_suppst1.xlsx-Table_S15-Supplementary_Table_S15_Comparison_of_gene_alterations_in_liver_and_brain_metastases

Genes (121): RBM10, DNMT3A, NFE2L2, CCND2, ZNF703, BARD1, EPHA3, FBXW7, BRCA1, BRIP1, KMT2D, FGF6, LYN, SPEN, BRD4, PIK3R1, INPP4B, TSC2, CTNNB1, BCORL1, PAX5, ASXL1, SMAD4, CDKN1B, TSC1, EP300, RICTOR, NF1, AKT3, CDKN2B, NKX2-1, IRS2, RET, FANCA, MDM2, CUL4A, TERT, CCNE1, MTOR, EPHB1, STK11, FGF10, CHEK2, CDK12, FGF19, BRAF, CDKN2A, MCL1, ARFRP1, ATM, EGFR, MUTYH, KDM6A, TET2, PALB2, APC, FGF12, PDCD1LG2, CD274, PTEN, BCL2, FGF3, PDGFRA, ATRX, PTCH1, KRAS, HGF, FGFR1, ZNF217, KDM5A, PBRM1, GATA6, MYC, MYCL, AURKA, PRKCI, AKT2, BCL2L1, BRCA2, CREBBP, KDM5C, FGF14, NFKBIA, GNAS, STAG2, NOTCH1, BCL2L2, RB1, FGF23, AXL, CCND3, TP53, PIK3CA, PMS2, ERBB2, PRKN, WT1, KDR, CRKL, EMSY, SOX2, SMARCA4, HRAS, AKT1, ARID1A, CUL3, CDK4, AMER1, BCOR, ATR, NOTCH3, KEL, SETD2, KIT, JAK2, NOTCH2, FGF4, CCND1, MSH6, MYCN, KEAP1
Column: cd-22-0620_supplementary_tables_s1-s24_suppst1.xlsx-Table_S17-Supplementary_Table_S17_Patterns_of_co-occurrence_and_mutual_exclusivity_between_gene_alterations_in_the_overall_SCLC_cohort; cd-22-0620_supplementary_tables_s1-s24_suppst1.xlsx-Table_S17-Unnamed_1

Genes (295): RAD51, VEGFA, NTRK3, MDM2, NKX2-1, IDH1, EGFR, TP53, CD79B, STAT3, AKT1, ABL1, CSF1R, RB1, CCND1, FGF10, RAD51B, ASXL1, RAC1, TENT5C, MDM4, CHEK1, PTEN, IKZF1, MERTK, ETV4, CDKN2C, ROS1, BTK, MAP3K13, FGFR3, GATA6, ACVR1B, MAP2K1, KDM5A, PBRM1, BCL2, FLT1, KMT2A, HGF, MITF, BCL6, GNA11, GRM3, MRE11, GNAS, KRAS, ATRX, TBX3, CDH1, PRKCI, NFKBIA, STAG2, ERBB2, TSC1, SMAD4, DOT1L, PDGFRA, AURKA, BCR, BRCA1, SDHD, FGF14, RARA, EWSR1, MCL1, ZNF217, MEN1, GABRA6, KIT, BRAF, ETV5, FGFR1, SNCAIP, SMARCB1, PRKAR1A, SMARCA4, ARFRP1, ESR1, PPP2R1A, SDHC, BCL2L1, PMS2, RAD51D, IRF4, PARP1, AMER1, MAP3K1, TMPRSS2, AXIN1, DDR1, TNFRSF14, FLT3, WT1, ATR, MTOR, EMSY, MET, FGF4, CDK12, FGFR2, NTRK2, TSC2, PPARG, NFE2L2, EPHB4, CDK4, MPL, CYP17A1, KDM5C, CD274, BCL2L2, MYD88, CCNE1, AURKB, FUBP1, BCORL1, STK11, CTNNA1, XRCC2, KEL, KDM6A, ATM, NRAS, CDKN1B, EPHB1, TNFAIP3, BARD1, CDK8, NOTCH2, PIK3C2G, RET, ARAF, CDKN2B, SOX9, CTCF, FAS, MYB, ETV6, PDCD1LG2, ERCC4, RAD54L, H3-3A, TET2, PARP2, SDHB, MUTYH, EPHA3, DAXX, ERG, PDK1, RSPO2, SPOP, SETD2, QKI, RPTOR, FGF6, CIC, RNF43, PRDM1, AXL, U2AF1, CCND3, FLCN, KDR, APC, NF1, TYRO3, JAK1, TIPARP, EP300, POLE, JAK2, PIK3C2B, MYCL, CDKN1A, TGFBR2, CREBBP, MED12, FGF3, CHEK2, FH, CARD11, MKNK1, RAD52, GNAQ, IKBKE, GNA13, RICTOR, DDR2, ERRFI1, SYK, BRCA2, IGF1R, NF2, CBFB, AKT3, MYCN, GATA4, CRKL, MYC, RAF1, PTPN11, ERBB4, SUFU, IDH2, RBM10, FGFR4, PARP3, KEAP1, BAP1, ARID1A, CTNNB1, NPM1, HNF1A, MEF2B, GATA3, DIS3, ALK, PAX5, SMAD2, IRS2, ERBB3, LTK, FANCA, SRC, BTG1, TEK, BRD4, XPO1, MAP2K4, CASP8, ALOX12B, HSD3B1, CD79A, PDGFRB, KLHL6, IRF2, FANCG, FOXL2, NOTCH1, SOCS1, JAK3, CDK6, NOTCH3, CBL, PIK3R1, GID4, CDC73, FGF23, PALB2, LYN, SOX2, BCOR, FANCC, TERT, AKT2, SPEN, MST1R, BRIP1, JUN, CUL3, DNMT3A, CDKN2A, PIK3CB, MSH2, NBN, AR, FBXW7, FGF12, CEBPA, MLH1, PRKN, RAD51C, MAP2K2, EZH2, GSK3B, CCND2, CUL4A, POLD1, REL, PTCH1, INPP4B, KMT2D, SDHA, SMO, HRAS, FGF19, ZNF703, PIK3CA, MSH6, FANCL, NTRK1, VHL, SF3B1
Column: cd-22-0620_supplementary_tables_s1-s24_suppst1.xlsx-Table_S18-Supplementary_Table_S18_Patterns_of_gene_alterations_in_TP53_and_or_RB1_mutant_and_wild-type_cohorts; cd-22-0620_supplementary_tables_s1-s24_suppst1.xlsx-Table_S18-Unnamed_11; cd-22-0620_supplementary_tables_s1-s24_suppst1.xlsx-Table_S18-Unnamed_22

Genes (15): CCNE1, KEAP1, TP53, RICTOR, KRAS, RB1, PTEN, SOX2, EGFR, MYCL, KMT2D, PIK3CA, ATRX, MYC, ARID1A
Column: cd-22-0620_supplementary_tables_s1-s24_suppst1.xlsx-Table_S19-Supplementary_Table_S19_Patterns_of_gene_alterations_in_young_and_older_patients_with_SCLC

Genes (19): KMT2D, APC, CCNE1, NF1, NOTCH1, KEAP1, RB1, NFKBIA, SMARCA4, CDKN2B, PTEN, CREBBP, ATRX, PIK3CA, AKT2, CDKN2A, EGFR, TP53, CTNNB1
Column: cd-22-0620_supplementary_figures_s1-s22_suppsf1.pdf-0-Unnamed_0
Caption: Figure S1: Patterns of tumor mutational burden across different ancestry groups. Figure S2: Spectrum of TP53 and RB1 mutations in SCLC. Figure S3: Gene alteration landscape detected from targeted sequencing of liquid biopsies. Figure S4: Chromosomal loss events are frequent in SCLC and are preferentially enriched for tumor suppressor genes. Figure S5: Hematoxylin & Eosin (H&E) staining for some representative SCLC tumors with rare genomic alterations. Figure S6: Gene alterations detected in SMARCA4-altered SCLC. Figure S7: SCLC tumors exhibit recurrent gene rearrangements with therapeutic potential. Figure S8: Trends of overall survival across different ancestry groups and stage in the clinical cohort. Figure S9: Examination of tumor purity and tumor mutational burden (TMB). Figure S10: Liver and Brain SCLC metastases are enriched for chromosomal arm-level gains compared to lung-biopsied SCLC tumors. Figure S11: SCLC tumors present with unique co-occurring and mutual exclusive patterns of gene alterations. Figure S12: SCLC tumors with wild-type TP53 and/or RB1 have a low tumor mutational burden. Figure S13: SCLC tumors with wild-type TP53 and/or RB1 present with specific gene alterations. Figure S14: A smoking-associated mutational signature is rare in TP53/RB1 WT SCLC tumors. Figure S15: TP53 and RB1 alterations are less frequent in never smokers. Figure S16: Patterns of overall survival based on TP53 and RB1 alteration status. Figure S17: TP53 and RB1 mutations are more frequent in older patients with SCLC. Figure S18: Gene alterations detected in HPV-positive SCLC. Figure S19: Examination of HPV subtypes and prevalence in TP53/RB1 mutant and wild-type SCLC tumors. Figure S20: EGFR-mutant SCLC tumors exhibit unique mutational signature profiles. Figure S21: No overall survival differences based on EGFR mutation status in SCLC. Figure S22: Putative transformed SCLC tumors from EGFR-mutant NSCLC are enriched for EGFR exon 19 deletions  Click here for additional data file

Genes (14): CDKN2A, APC, AKT2, KEAP1, NOTCH1, TP53, CCNE1, RB1, NFKBIA, NF1, CREBBP, ATRX, PTEN, KMT2D
Column: cd-22-0620_supplementary_figures_s1-s22_suppsf1.pdf-0-TMB_Level_Low_10_mut_Mb

Paper: PMC10326603
